Gene lists read by software from the paper's tables and supplementary files (Rummagene). Names were converted to human gene symbols, whatever the organism studied; row order is not kept.

Genes (2379): AKNA DARS1 SCLT1 CASP9 GOSR2 LRRC27 ID3 C3 PTPN22 MEF2D ARRB1 MRPL21 VAC14 PPP1R7 AFG2B TP53I11 SLC24A4 TBC1D10A FASLG TCAIM ITPR3 TNRC6C PRKN ZNF367 PRIMPOL TNIP1 DPP9 MAPKAPK5 SBSPON HS6ST1 SH3RF3 PODXL2 RPS6KA2 DNM1 ATP2A3 CLHC1 PPARA SLC9A1 HYOU1 PLD4 RNFT2 LOXL2 AHCYL1 EPS15 BCOR CFAP92 KIAA0586 SOAT1 ATP13A2 EDA ANO2 BCL9L ZNF862 RNMT TBC1D23 CLEC1B SLC35D2 SIT1 ING4 NISCH SRXN1 CD109 SYS1 KIAA0232 IFT27 CSPP1 ERC1 PLIN5 HEATR4 MTCH1 G6PC3 ADRA2A SFXN2 PRDM1 SH3PXD2A CTSC TSPO PAX5 DYNC1H1 DNHD1 TRAF1 SETD1B SLC71A2 PARP1 NT5C2 TAF3 SPSB1 MAP1A FAM184A KIF18A CTDNEP1 WDR24 PNPLA7 TMEM25 SLC4A2 CLYBL NFIX MOV10 ARL17B TRIB3 SEPTIN8 AGPAT1 TCF3 FANCA NSFL1C ANGPT2 TCF7 TTYH3 FGFR1 COTL1 ACVR1 NLRC5 CCDC32 SMYD4 DAPP1 STT3B TRAPPC8 LRRFIP2 KLHL26 FBXL16 SAMHD1 SMARCD3 SNX9 IKBIP HDC HIVEP3 PLEKHB2 PMEL ACO2 MAN1C1 PEA15 AP3S1 M1AP BRD1 ADAM28 FRYL PSKH1 SKI MAP7D1 CBFA2T3 ESPN TLN2 ZFP64 PSMG4 TEKTIP1 ARAP2 SEC31A NUP210 MSR1 HFE IFIT3 CNTRL KATNAL1 SZRD1 TCF4 CCDC85C TMC8 MBD1 HAVCR2 PIK3C3 AZIN1 TTC17 ANKH PHF2 RAB32 FNBP1 AGMAT LTK ASPSCR1 PICALM SUMF1 SFI1 TRRAP CCL28 MARCO PLD1 KIZ ECH1 MKNK2 PATJ DGKH CCDC97 TSPAN14 PTPN14 INPP5E MLANA FAR1 ALDH9A1 TMEM192 MMP9 CASZ1 RAB11FIP2 FAN1 MDH2 ADPRH NIPSNAP2 TAP1 FNIP1 PARL TMOD1 NR3C2 NEMF MAP1LC3A TEF UBE2Z ATP10A IRAK3 LTBP4 ST14 SLC66A2 IL2RA TRIM5 ZC2HC1A GPR37L1 OSBPL1A TKT FARP2 SLC41A3 COPS7B ADAM32 MLEC SULT1A1 SLC67A1 ACTB ACCS MPRIP TBC1D5 FAM151B HSD17B11 MTA1 GATAD2B PCNX2 SEC13 ZSCAN22 CCDC77 CCND2 IL1RN CD6 TMEM245 ABHD3 CHMP3 KYNU SLC5A10 PARP3 AP1M2 EZR TNFRSF10B EIF4G2 EHD3 PANX1 SPRYD3 CDK16 XRRA1 FLT3 KDM8 ELF2 GUCY1B1 UBALD2 TNFRSF21 HS3ST1 HADHB BNIP3L COL19A1 SLC39A14 MARCHF6 GGT1 TTC28 DNAH8 FHIP1A KBTBD11 DOK7 SPATS2L CBFA2T2 TNFAIP3 MXD3 ZFYVE9 PLEKHG1 ZHX3 NF2 EIF4G1 ZNF865 CRTAP PLA2G6 AKAP6 TONSL TFEC SMPD4 LY6G5C DIPK2A SLC9D1 ELK3 SCFD1 LRRC59 WBP2 REEP3 ASTN2 PLEKHA1 GP6 C5AR2 MICALL1 VAV2 AMDHD1 PTAR1 SMARCD1 INTS3 MR1 TMED8 FNIP2 LHPP DNAH2 CBX5 TMEM94 CDC42BPB ZNF559 WDHD1 ACSF3 UBE2D4 STK35 GDPGP1 EEFSEC ADAM23 SFMBT2 GRN DHCR24 STARD3NL PGM2 NR4A2 MTHFD1L STOX2 UQCRFS1 MAP3K7CL HADHA FIBP PARP15 LGALS2 TMEM63A DEGS1 NMT2 RPS9 PHF20 NIBAN3 TMEM71 POLH UBAP1L RABGGTA KDSR IFI44L ZNF124 CNNM4 ARHGAP17 NR6A1 PRKAG2 HSH2D TFDP1 TFCP2L1 PACS2 COX10 RFX7 PRUNE2 ALDH1A1 PSTPIP2 IL32 TRIM11 ARSG SH2D3A SETD1A IPO9 STEAP3 MAP3K2 PRR12 PTH2R SLC16A10 PANK1 RHOT1 OSTF1 ACSM1 ITGA6 LY96 WNT4 QTMAN BTN3A3 SYNGAP1 NAALADL2 ZNF33B CPQ DUOX1 ABI2 POMT2 RFC2 BOD1L1 CXXC1 CXCR5 SSU72 EPG5 MTA3 PI4KA PSMA4 USP9X FCRL5 CCR5 CACNA1I GALNT2 TRABD2A DGKZ CD72 BEND5 NDC80 RAB1B ENTPD1 FRMD3 TYW1 ATP6V0A2 ARHGAP15 S1PR1 CDC14A ITK IL11RA ECT2 NTNG2 PPP2R1A FUT8 CNKSR3 WDR86 DDX46 TC2N EXO1 TM6SF1 CD4 MTUS1 ZNF391 CSMD1 AHDC1 CDS2 HEATR5A AGBL3 LYSMD2 ARHGEF17 RARG FMO5 GRAMD1A ZNF347 DUSP10 IFI27 ZSCAN30 SCD5 ANO9 MAML1 STAC3 GPR137B FCGR3A SNX18 ARHGAP22 MFSD12 NFIC AFF3 NEK8 RSBN1L NCOR1 SH3BP5L RNF157 SWT1 MIDEAS APH1B SIGIRR ME2 EXOC1 TTI1 SLC48A1 DENND2D NAT1 MOB2 FOXK1 PIP4P2 SMAD7 KCNIP2 ZNF331 TRAPPC3L GORASP2 CASK MGST3 DGAT2 ITM2C CCDC92 NIPAL2 TAF4 HNRNPUL1 PRDM15 TMEM33 MEN1 LONP2 SPIDR NT5DC2 CXCL16 ARG2 SACK1G RASSF1 AASS HHAT CFAP251 ZNF609 CAPN15 TESPA1 DDX31 CCR9 MICU2 NOL9 ACOX1 VAMP2 ADAT1 ITCH ZMYND10 CERK PCTP STK16 LDLRAP1 SGK3 EVL PLAAT3 CNOT6 TSC22D2 GLB1L3 PABPC4 OSMR NRG1 FAM91A1 JKAMP BCL11A PARVB SLC4A1 ARID5B CLIP1 ZNF385A MFSD6 AUTS2 ERCC6 ALG10B CEP41 SIRPG POLK SMPD3 KIF24 PRMT2IP EBF1 CEP63 KRR1 CHST15 MAP3K5 SLC35C1 ADAR OTULINL PUM1 OTUD4 DHTKD1 BANK1 TTC31 IGSF9B ATXN1 GPATCH8 TRIM26 FBXO31 ZNF507 NAGK CR2 LACTB UBAC2 GUCY1A1 NIPAL3 ABTB2 DPYD RGS6 BCL7A PHF20L1 TTC8 ATP1A1 SAXO6 NEFH NICN1 DCTN1 TM7SF2 SNRPD3 ICOSLG ADK TST SIK1 UBE2I CTPS1 DDA1 MGMT OAS1 LDAF1 TNRC6A ARHGEF10L TTLL7 ZNF48 TXNRD1 CSNK1G1 RUBCNL ACADS FCGRT ENAM ARMC5 CD40LG WDR45B STAMBP HIP1R H6PD BCAR3 STXBP1 MAGI3 NAA40 RPL3 ITPR1 PIP5K1C COL5A3 WASF2 DNAJA4 ZW10 METTL16 RUNX3 PTPN7 CMTM2 AP1B1 TOP2A CABLES2 CEP164 SYNJ2 PASK DLGAP5 CPVL NFX1 BACH2 AOC1 ATF7IP CYFIP2 CCDC88C DNAJB4 WNT2B CPAP MS4A1 KDM1B FAM193B COP1 CACTIN PRRC2A CCNY RANGAP1 TRIM38 BAIAP3 CORIN NFATC2 IL2RB CACUL1 URB2 NFATC1 NCAM1 PI4KB BAG3 ANKRD55 FAM177A1 ATN1 SLC27A3 FXYD5 PDE6D MYCBP IL12RB1 TCF7L2 PKD1 SDHB AMY2B CAMKMT PDXDC1 COL9A2 NINL SUSD4 LARP1 AP1S1 YWHAH TFAP4 OSBPL2 STON2 GCC2 SEMA4B TESK2 TNK2 CEP135 RASA3 COG5 NPC1 OBSCN KIAA0825 SLC7A5 LYST ACOX3 CPSF3 BLK ORC2 MBOAT2 FCER2 ACSF2 PLB1 MLXIP PCBP2 OPA1 BLNK SLC18A2 PPP1R3F CD28 DOHH PPM1G UBASH3A RLF PELP1 SH2B1 RSPH9 KDM6B MAP2 KREMEN1 EPB41L4A INTS9 HAAO UGT8 ARID1B CD86 FGD2 CLSTN3 MSANTD2 IDE HDAC9 PHGDH CENPF GPSM2 PRDM11 IFITM3 ZYG11B RHOU ZNF160 ZGPAT SUSD6 TRHDE TTC39A RREB1 CPNE3 GSDMD ELF4 DNAH14 VILL PLXNA4 GALNT10 PDCD6 MGAM RPS3A MOB3A VPS53 TBC1D17 CLCN4 FAM114A1 HSP90B1 TAB1 KHDRBS2 RNF166 CPSF6 APOL2 LMNB2 CAMSAP1 GBP1 OLFM4 ABCB8 FAM222B RNF217 XYLT1 SLC4A8 RUBCN MAP4K3 LOC124903372 HSP90AB1 GMCL1 SLC38A11 INPP4B SLC8A1 CEP170 TANC2 TOPBP1 SIRT1 CNDP2 SACS SF3B2 IL18 HUS1 LARGE1 SMG6 ZNF526 FBXO9 JAK2 SMG7 PLAGL2 CNR2 SIRPB2 VOPP1 ASB16 DENND5B CERS4 PLPP1 CDC42EP4 LAMTOR3 GRIPAP1 SLC37A1 SEMA4D VPS41 SELENOM CELSR2 ODAD4 WDR25 PLXND1 TNF GAB1 KCNMA1 BRD4 CPT2 RPTOR POU2AF1 TRIM69 HCLS1 IFT140 D2HGDH LILRB1 PDCD4 CDKN1B BLTP3A PRICKLE1 TAPBP TBC1D22A SLC2A13 CTSB FOXP1 GNAI3 MKI67 RNF130 HSBP1 LRP8 ADORA2B TSHZ1 CCDC15 CIZ1 ANKLE1 ST6GAL1 VRK1 DGLUCY CAPS2 FSTL1 XAF1 ZDHHC9 ERFE DIAPH1 ARMH1 SERPINI1 CRLS1 RABGAP1L GMFG DDX60 USP18 HK1 NAT10 SIPA1L3 DYNC2I1 NRDE2 FAM174A SAMD8 ADNP DNAJC8 SMG9 SETBP1 DRC3 CCR7 PFKFB2 RUFY4 XPC TUBGCP3 ACACB UBA7 ARGLU1 SNX10 SLC60A1 FBXO6 PMEPA1 NCKIPSD TNIK MSH4 DSTN SEMA6B CACNA1C ASB1 FADS2 PTPRK STAT1 DLL1 EML4 GGTA1 RNF216 LARGE2 ITSN2 TTYH2 CROCC YEATS2 ZC3H3 TLE5 SUMO3 GPHN UBR4 ANO8 CRELD2 PIK3C2A SPATA20 BEGAIN ENC1 LRRC8B TRIM7 TULP4 GBE1 HAUS1 ANP32B CCDC150 NACC1 NUDT4 GOLGA3 OASL IL21R TRIM65 SPTB HAGHL ZGRF1 TGIF2 ZBP1 SERINC5 AKAP12 PPP2R5A APBB1 MAN1B1 USP36 HLA-DMA PSMD11 HADH DBF4B LENG8 DCAF7 UBE2V1 SF3B1 CDK4 PACC1 TANK RBCK1 WDTC1 EPB41L2 CELF1 MLLT3 SORBS3 BRCA2 JUP PLEKHA2 AMBRA1 TBXAS1 BID WARS1 PCGF3 HLA-DRA SLC2A9 PIK3C2B CDC5L NTSR1 L3MBTL3 CCDC146 TBC1D24 STAM2 PKM PTPRS CRPPA CIMAP1B SNRK BMF HPCAL4 GNMT ADCK1 LPIN2 ZMIZ2 ATF3 BATF2 ILF3 TNFSF13B P2RY14 ZNF318 SNX20 PPIP5K2 EIF3E CAMK4 STRBP CLEC12B CDK6 CLPTM1 FOXJ2 MOB3B C4orf36 NPHP3 LDLR SPI1 TRIM4 ANKRD28 ABCC1 KLHL3 ITGA2 SOS1 NCOA7 IQCB1 PLEKHA7 TNRC18 TRIM22 CDR2 SLMAP GOLIM4 ZNF154 PAN3 IL7R ENSA TRAF2 ZNF83 ELOA PITPNB STXBP2 NGLY1 AGO4 PTK2B IGIP SEC31B PHF11 SNRNP48 ALS2 RBL1 CHUK PDE7B RNF139 DCAKD R3HDM4 NR1I3 ZNF292 OSBPL9 DUSP16 TMA7B WTAP ABHD18 IGFBP7 ZNF517 C12orf42 ZMIZ1 NR1D2 FTO PPP6R1 NCOA5 MLLT10 MRAS ATAD2B CD177 TCOF1 OGFRL1 TAFA1 TGFB1 MAP2K3 PRDX3 ARHGEF4 RDH13 ZKSCAN8 DDO PDGFRB RHBDD1 MAP3K7 SNRNP200 ATG4C ANKMY1 ERAP1 SCP2 ATP6V1A ARHGEF3 PCNX3 TOX SHISA5 SREBF2 ZER1 GTF2F2 OGFOD3 SEPTIN11 ANKRD11 TRAF4 RNPEPL1 EPHB2 TRABD SEPTIN9 KIAA1671 MIF4GD KCTD10 BTBD2 POLR1E RBM6 RIPK2 TMEM53 SEPTIN6 KANK1 PURA PRDM2 FMNL1 FCGR2B MPHOSPH9 MARK2 ADARB1 POMP FBH1 GATAD2A CFL1 PLEKHO1 SYMPK ELK1 ISG20 RASGRF2 RAC2 CCDC186 CETP IKZF4 DIS3L2 KMT2A CABIN1 FANCI SLC25A16 ARID3B PTP4A3 BRIP1 ZYX SENP6 CCRL2 DYM BLCAP BDH2 MBD2 SLFN5 GLCE STARD9 IRF4 LPIN1 NAA38 FHIT POLR1A TNS3 AKAP1 ITPKB CSTPP1 ST13 MYO3B CR1 TM9SF4 VRK2 NSD2 FBLN5 SPSB2 NRN1 CACNA2D3 PJA2 CACNA1A FAM135A CEMIP RHOBTB2 CLEC9A ELMOD2 ARPC2 CXCR6 CHI3L2 ARMC8 MFSD2A ZFP36 SEMA6A PDK3 PGM2L1 CR1L MMP17 TSPAN18 MRTFA EMC1 SHTN1 SRP68 PLCB1 EPHB4 GPAT3 CD244 KAT2A VIPR1 TSEN34 LGALS12 ADGRG5 CPNE5 CNTLN DNAH7 FYCO1 MTMR12 ALPK1 KPNA1 ACADSB FBRSL1 TRIM62 NADK2 CYB5R3 METAP1D KLHL2 SERPING1 CCDC136 NT5DC1 STXBP5 GPCPD1 PBX3 CTIF RNF144A SHLD1 ENOSF1 ERI3 MTSS1 IKZF1 GSTM4 MATK GALC ATP7A ZWILCH RLIG1 KLHDC4 ASXL2 SMIM1 PREP OPTN PPP1R9B MMACHC BICDL1 POLR1C MGST2 PEX6 AACS PLXDC1 DCAF5 SEMA4F GSAP SYNE3 CDC7 CD302 ATP1A3 CNNM3 TRPC1 SLC25A21 DDR1 RASA1 WBP11 TDG CD81 ZNF622 ANKFY1 KIF3A ADCY3 TRAF3IP2 PTPN13 GSKIP RELL1 MYRF PLXDC2 CCDC127 ZBTB25 LRRK2 SPATA6L HSPG2 SEL1L ZFYVE28 PNPLA6 CPA3 SPTBN5 BACE2 SLC38A1 GIT1 WRN ZNF831 LYAR VASH1 NUB1 ST8SIA4 NECAP2 MTHFS ZNF532 GSTM2 PIK3IP1 ABI3 TRIM14 TRAPPC3 LEF1 PPP1R3E ICOS TMEM8B DPY19L3 ZNF598 KIF14 PCED1B RAB2A SERTAD2 ZFYVE26 CHD9 ATXN2L TRIP10 SLC26A1 FGL2 AGAP3 PSMB9 ASB13 PROSER1 CCAR2 ITGA4 SLC35F2 NSMF PRKD2 HELZ2 RHD PFAS PDE7A ANAPC5 GPR65 BAHD1 ANKS6 ENKUR PPP1R16B PARP8 CAT ANKIB1 CHRNA2 LEPROT BTN2A2 CEP120 NAALADL1 TRAPPC9 CS XRCC1 PDP2 FLNB ARFIP1 VPS54 CUX1 FPR2 BBX GLB1L2 CTSW UBE2W GRK6 MAP4K1 NDUFAF7 PITPNC1 NUDT2 CMC1 SH3RF1 ACAP2 DIP2A PELI1 FNTB GRAMD1B ARMC7 OSBPL6 TRIM40 SCN3A GARS1 KLHL42 ARID1A SLC41A1 SLC39A13 TSC2 ANGEL1 NEBL REST HAUS2 NCOR2 LMLN EIF3L ZNF512B ZNF277 NBPF1 FHL2 DOK4 GGH DENND1B RAVER1 L3MBTL2 NOD2 KLHL8 SPMIP4 TXNRD2 AK5 ZDHHC17 DENND10 MTERF4 PKN1 TEP1 HERC3 VAMP5 MED12L AGPAT3 TM2D1 RMDN2 CMIP TMEM70 SLC6A9 MPIG6B MAP3K12 SUPT5H CHAMP1 AHI1 RTN1 NEIL2 SLC25A42 NBDY HERC4 VIRMA MGAM2 TCEA3 CD38 SPARC BNIP3 MYO18A HEXD PYGB NID1 UPP1 UBXN8 PPFIA4 REV1 ACIN1 GNA15 COL8A2 TTC21A DCUN1D3 SPECC1 DERA CUBN VPS13B DAP IGLL5 PPP2R5D CARMIL2 REEP5 ARFGAP3 REXO1 VPS37A MGAT3 LAMP3 CNPPD1 ACBD4 PAPSS2 ACOT11 SAMTOR VANGL1 KLHDC1 FSTL4 RILPL2 ANP32A GPR137 QTGAL ATP5F1A RASGRP1 CCDC126 KCNQ5 ZBED11 CIPC ESYT1 HLA-DPA1 SESN1 MANBA SNX30 ATP8B2 NOD1 MSRB2 RHOT2 ATP6V0E2 ZHX2 PDE9A ZBED5 ARHGAP21 MDC1 E2F4 NT5E PRPF8 CCZ1B VPS8 KCNH3 DGKD TRIM8 CCPG1 HEBP1 ABHD17C TMBIM4 ETV6 ARHGEF18 ROBO1 GLYR1 NSUN3 MDN1 STK38L EVI5L PCK2 ANKMY2 EDC4 MECP2 C14orf132 FCRLA CYRIB DGCR8 DPEP3 URB1 STING1 HENMT1 PPCDC OGDH AGRN ZNF800 CYB561D2 GSTK1 CEP295 HSD17B1 FEZ1 TCF25 SGTA CHMP7 NELL2 TDP1 TPMT ACSS1 TNS1 FAM167A EXPH5 UMAD1 SETDB2 TMEM65 CSTA PSAT1 USP5 ZNF335 ATP2A2 PDCD2 SMARCAL1 ABI1 CYB5R4 SMAD5 CLEC17A MLH1 BRF1 DROSHA RBBP8 ATG5 PHLDB2 INF2 VPS16 FAM13A HS3ST3B1 NUDT16 GEMIN4 RPN1 GPI FDPS TSHZ3 SSR2 ABHD14B DTNB NDRG4 FHIP2B ERBB2 VPS13D DTHD1 RAB37 NLRP3 LPL MINK1 NUDT5 OAS2 SCUBE3 POFUT4 HLA-G GDPD5 HTT SPTAN1 OPRL1 NBN ETS1 EPB41L3 UBE2L6 ENO2 MGME1 RAB18 LAMC1 EBPL KALRN PRPF18 MYO7A ETFDH TRERF1 KLHL6 MTCL2 BRK1 MLH3 PIK3R4 RHOH SPART ADAM19 CISH MME B2M SPAG9 PSMC5 ZKSCAN3 OSTM1 MADD CARMIL3 CYREN SGF29 ACOT7 RBL2 EPHX1 HLA-B ABCA5 SPP1 DSC2 PLXNA1 STAP1 PRR5L CARD11 SLF1 P2RX5 DDX21 AGFG1 FGF2 GPSM1 CRTC3 MTOR MICU3 ZFPM1 RAPGEF1 PCMTD1 PEX14 FLYWCH1 SNX24 RAB13 CMKLR1 AKAP19 MYO5A TMEM150B HEMK1 BIN2 VPS33A CEBPZOS ZRSR2 F5 RPAP1 CD5 FURIN MED27 DAXX P4HA1 NOL4L SLC7A6 AVL9 POU2F2 EPB41L5 CDC25B YLPM1 MFGE8 UCP2 TREM1 LIPC ANLN SRGAP3 TBC1D1 POLN FGFBP2 EEIG1 RIPOR1 TOM1L2 ITGAL ACHE TSPAN13 AP2A2 PDK1 RNF213 GAA SNAP23 DMAC2L PAIP2B MFHAS1 LYVE1 HIBCH BCL11B RAP1B SLAMF7 TATDN2 YY1 MPI GLB1 SP140 EAF2 CSF1 ZNF337 CNOT4 INSR CFAP410 RELCH ARFGAP1 RFTN1 SAR1A IGF2BP3 TJAP1 ZFP30 TECR FBXL17 SNRPA MBTPS1 MFSD11 CCDC175 TBC1D31 QKI SERHL2 ZNF707 LRRC8A MAP3K8 CD151 POLR1H TRAF5 MCMBP SLC38A12 PTPRN2 GLIPR1 LZTS2 FAAP100 ZDHHC7 SNRPB2 GMPS DSN1 RAB11FIP3 HAUS6 EXOC3L1 CD320 LAIR2 COX4I1 TRAM2 AFTPH ATG9A ICE1 IRAG2 STRIP1 SCML4 ZNF395 NLRP2 TSPAN7 STX12 BCL2 ASGR1 LY86 PLAC8 AMMECR1L LY6E ADAMTS6 ZBED4 KIF23 MCU LRP11 ZC3H18 RBMS2 EPHX2 S100B RANBP10 TMEM91 LMF2 APLF NRROS PRKAA1 DOCK10 PALS2 CRTC1 UBE2E1 CAV2 BCAP29 LRRC37A TMEM229B DESI2 MZT2A BICDL2 SEMA3C RANBP3 SARM1 TMEM243 PDE4A PPP1R18 SRC OLFML1 GGA3 F2RL1 DDX60L SLC35D4 VPS50 AP3M1 VMP1 MX1 SPPL2B ZNF175 HERC5 BNC2 PDZD8 BDH1 MYO1C SH2D4A ZNF674 CEP72 BTLA PML IGF2BP2 ABL1 CLSTN1 LRCH1 DOCK7 PEAR1 R3HDM2 DHX16 RALA DIDO1 CCDC13 ITGB1BP1 WDR33 ANKLE2 OSBPL10 TLR4 POFUT1 UQCC1 ZNF697 PLEKHG2 ZNF718 TBC1D13 PEDS1 TTC7B IKZF3 INSC CYBC1 PPFIBP1 ENG ARSB MTF1 TEX261 SLC22A23 STAG1 TTK ZNF444 DHRS7 APOL4 XRCC4 XRN2 CDC42BPA RNF43 IRF2 KNL1 TMEM140 XXYLT1 PIEZO1 ARK2N FCRL1 OMA1 TAP2 THEM5 LGALS9 NUCB1 ZBTB7A MFF SOCS2 CUTC MIEF1 DTX1 SREBF1 GID4 BCL9 PGM5 RAD54L2 CSK CASP2 EIF3B TPCN1 EPHA4 MYL4 CDKN1A CA6 CCDC88A MED24 GATA3 MREG IPO13 MAP1S PPCS MEF2C GABBR1 KDM2B N4BP2L2 MTX1 USO1 CHST11 RAMAC GRIP1 OSBPL5 LSG1 DLG4 CSGALNACT1 AGTPBP1 TM7SF3 ZNF586 HECW2 USP11 CDC16 USP40 EDDM13 WNK1 HSDL2 CREB3L2 LARP4 EPSTI1 PSPC1 CHD3 HPSE SLC25A45 LY75 PRKCA SUFU EP400 AMIGO1 CIC WIZ CDHR3 TAF12 TMEM170B U2AF2 RAI1 UBTF RCCD1 HEG1 GARRE1 RBMX DDX42 FBLN7 RCAN3 SELENON PCGF1 TYMP PTPN2 DPH1 TMT1A SFXN4 CPD MAML2 ABLIM1 LIMD1 PPP1R12B MYBBP1A NCOA6 ATXN2 UTP6 DOCK9 MRE11 KCNC4 PLA2G4A SORD MARK4 FAS SNTB1 PKN2 EEF2K SEC16A OAS3 IP6K2 EHD1 INTS8 NCK1 PKIG DNMT3A PADI2 NADSYN1 THOC7 MYO5B PITPNM2 NINJ2 SCAF1 CD200 BUB1B ADGRF3 GEMIN5 VHL CEP350 BCAS4 UBOX5 RAB19 ROGDI CHCHD6 SLC22A15 ZDHHC14 MMP24OS TNK1 SCRN1 ABR LBR ZBTB40 KANSL3 DECR1 DCAF1 RHBDF2 SAMD4A SIK2 CD163 ANK1 STAU2 PLCG1 DDX24 SLC29A1 PPP1R37 AFAP1 ZNF415 TMEM266 ARNT DMXL2 NEK9 DACT1 SLC31A1 SWAP70 BRPF3 CRAMP1 HNMT METTL9 NELFA ARHGAP1 RGS10 IDNK KLHL25 PNPLA2 SERPIND1 SRCAP FAT1 NT5DC4 IFRD1 DHODH OTOF FOXO1 SNRNP35 BKGD SLC15A4 LMO2 SLAIN2 DNAH11 PAM MAPK11 TAMM41 SLC37A2 ZC3H12A PRCC NEDD4 TACC1 SNAPC4 YWHAE AP3D1 ITFG2 RAB3IL1 COPS3 KNTC1 CLCN7 MVB12A SKAP1 ESRRA FIG4 PRKCE CYB561A3 PPP6R3 CD27 ST3GAL5 NECAB1 NRP1 DCHS1 ELAVL1 TBC1D14 SLC4A10 NASP TASOR LBH MAP4 CAPN12 SLC6A12 ABLIM3 MON2 BICRA ASAP2 HM13 TRAF3 PRDM5 GOLM1 CLSPN GTF2H1 ADAMTS17 TMX1 ZNF641 ME3 ABCC5 WARS2 EIF4H MRC2 TNFSF4 RAPH1 AIFM3 STK17A ZKSCAN2 ACD MYO1B SIK3 CNOT3 NCAPG SLC35E1 CYB5R5 RMDN1 ZSWIM5 MAP3K14 RUNX1 MICAL2 ZC3H7B SMARCA4 SATB1 WWC3 MBOAT1 ZNF519 SBK1 BCR PSMB1 ATP6AP2 ESR1 FBXL5 SNX14 MAP2K5 HIVEP2 HLA-DMB CLIP2 MYO16 RIMS3 SCAI ZNF254 USP22 RTKN2 RAB11FIP5 COQ7 REC8 SF3A1 ADTRP SPICE1 SRRT EVI5 TUT7 GCSAM GATM KCNH8 POLQ SFXN1 AFAP1L2 KATNA1 MSN TAMALIN CNIH3 RAB27B RASGEF1A NRF1 DZIP3 RICTOR SLC7A1 COMMD7 CBR4 JADE2 RSAD2 RAD18 RAB30 CERT1 NAA20 AXIN2 ZC3H12D CPM ASXL1 CAPZB MYOF MALSU1 RETREG1 SFMBT1 ZNF827 CD22 CFAP58 PXN DDX59 FBXO32 TOMM20 SMDT1 PTEN LRSAM1 NBEA GNG7 AP1G2 CLEC12A PLA2G15 PPP1R13B HSPBAP1 IMPA2 IRS1 SRP9 JMJD1C CARMIL1 PLA2G4C EPN1 CIITA CNP IQSEC2 LTBP3 ALDH5A1 FBXO46 GPN3 TMEM120A DCTN5 PSMC6 HDAC2 UBE2O MORC2 ZNF638 GFOD2 PKP4 TMEM268 TNXB CCDC141 SLC35F5 REL PATZ1 PI16 MGAT5 SGSM3 MYCT1 TRIO MICAL1 MTHFR ATXN7L1 SND1 ATP5F1D FILIP1L SURF1 PARM1 SLC17A5 PLEKHB1 RSRP1 AGAP2 BAZ2B ADD1 BATF3 GALNT5 FCMR FBXO44 ATAT1 NUP88 ADPGK C3AR1 ZBTB4 TM9SF3 BCAM NEDD4L MAP4K2 ADGRG1 CTSS TPK1 PPP1R9A SDK2 SIAH2 CD1D AEBP1 TMC4 KANSL1 RGL1 PTPN6 CRYL1 FBXL18 SRRM2 MCF2L CALCRL KICS2 HKDC1 AP3B1 PSME3IP1 LMO7 CCR3 TVP23B USP42 TNFRSF9 ZNF208 HNRNPF CCDC170 DNAAF5 ABHD5 CDIP1 TRAT1 WASHC3 UGGT2 VNN2 BLZF1 NAPA SLBP APP DLGAP4 DPF2 SEL1L3 PTCD2 HMBOX1 SLC1A4 GOLGA8A C20orf204 HVCN1 SGPP2 BICD1 SLC17A9 CELSR1 ATIC SACK1A TRIQK DOCK11 DRAXIN ZNF775 SNED1 FBXO41 CENPT TPD52 ARHGAP42 ZNF587B SMAD3 SMTN PARN MSI2 GLS2 AKAP7 WDFY1 CCDC134 JUND ATF7 ENO1 MFSD1 IFNLR1 BIN1 SNPH GZMM CDC123 PIGX FARS2 TUB VAPA LRP2BP PVR TADA3 SLX4 KIAA0319L SLC66A3 MED15 MIPEP PCDH9 POLR2A SCRIB NOP14 CEP104 ZNF853 MAP3K13 HEATR1 MAST2 EPAS1 VARS1 PFKP RXFP2 ADAM15 ZSCAN5A CDKL1 SPTBN1 NCKAP5L ZFYVE16 PWWP3A MAP3K9 ELOC
Column: supplementary_table_s2_ddac079.xlsx-Table_S2-Table_S2_Annotation_of_2_561_ethnicity_hotspot_genes
Caption: transcript significantly associated with ethnicity (innermost track of the Circos plot in Fig. 3D, **Supplementary Material, Table S2**)  Click here for additional data file

Paper: PMC9476622 (part 1 of 2)
